Paper: PMC8819333
Source: Rummagene, which extracts columns of genes from supplementary tables. Genes are given as human symbols even where the study used another organism, and not in the table's order.

Column: CAS-113-770-s001.docx-0-Name_Anti-
Caption: between parallel duplicates ensured the reproducibility of the detection of serum IgG AAbs (Figure **S1**)  Table S1‐7  Click here for additional data file
Genes (32): AK1, EGFR, INPP5A, HYI, NRG3, HSCB, TEX264, AP1G1, DEFB112, PALM, RPL18A, HCRT, SGK1, APMAP, IFIT5, OTUB2, DERL3, CRLF3, MBL2, MUS81, BOLL, RBM34, PFKM, NDUFB2, BDH2, YWHAZ, DAAM1, NCOR2, YME1L1, CPOX, TNFSF13B, FNTB

Column: CAS-113-770-s001.docx-1-Name_Anti-
Caption: between parallel duplicates ensured the reproducibility of the detection of serum IgG AAbs (Figure **S1**)  Table S1‐7  Click here for additional data file
Genes (38): RAMAC, SAA2, NDUFB2, SHCBP1, UNC45A, LETM2, LDOC1, MRI1, SS18, TBC1D9B, UBE3A, CFAP36, ISCA2, DEFB129, PBDC1, HBG1, GLUL, FST, CLDN2, HIKESHI, CYRIB, MBIP, PHETA2, SH3BGR, BLOC1S4, FTL, SCG2, IRAK4, ZG16B, PSMA3, FAM131B, GAMT, IL32, STAT4, PNP, NMRK2, ANXA8, ITGB1BP2

Column: CAS-113-770-s001.docx-2-Name
Caption: between parallel duplicates ensured the reproducibility of the detection of serum IgG AAbs (Figure **S1**)  Table S1‐7  Click here for additional data file
Genes (22): MAPK8IP2, CLASRP, DAPP1, OR4K5, CDH12, MUC15, VWA5A, RHOA, ZCRB1, PRLHR, PLEKHA8, ARG1, P2RX4, KLRG1, EMC2, OR12D3, C12orf60, ARF6, PLEKHJ1, PIKFYVE, CPSF3, GDI2

Column: CAS-113-770-s001.docx-3-Name
Caption: between parallel duplicates ensured the reproducibility of the detection of serum IgG AAbs (Figure **S1**)  Table S1‐7  Click here for additional data file
Genes (15): TNFSF13B, MBL2, ARG1, DERL3, CRLF3, HSCB, UNC45A, SS18, NRG3, PFKM, PHETA2, CYRIB, SCG2, PLEKHJ1, HYI
